Paper: PMC12051115
Source: Rummagene, which extracts columns of genes from supplementary tables. Genes are given as human symbols even where the study used another organism, and not in the table's order.

Column: BLOODA_ADV-2024-015399-mmc1.pdf-84-Unnamed_0; BLOODA_ADV-2024-015399-mmc1.pdf-84-Unnamed_1
Genes (5): CD36 GP2 GP5 GP6 GTPBP1
